Paper: PMC3545719
Gene lists read by software from the paper's tables and supplementary files (Rummagene). Names were converted to human gene symbols, whatever the organism studied; row order is not kept.

Column: pone.0053936.s006.docx-0-Target_Gene
Caption: cycles of 95°C for 15 s, 60°C for 1 min. For primer sequences see **Table S1**  Primer sequences used in the study. Forward (F) and reverse (R) primer sequences (5′-3′) are shown in addition to the accession number for each gene. For genes with more than one RefSeq splice variant, primers were designed to amplify all variants, with the exception of IFIT3 for which two sets of primers were designed.(DOCX)  Click here for additional data file
Genes (38): IL1B, HELZ2, CXCL3, APOL6, CMPK2, GAPDH, TFF1, BCL2A1, PI3, CCL2, CXCL1, NFKB2, CCL5, TNFAIP3, UBD, IFIT1, OLR1, EFNA1, SOD2, CSF3, CXCL2, CSF2, IRF1, MX1, TNF, NIBAN1, CCL20, ISG20, PTGS2, LAMB3, G0S2, NFKBIZ, CXCL8, IL32, BIRC3, CFB, IL6, ICAM1

Column: pone.0053936.s009.docx-0-A
Caption: to IL-1β+Dex+Lamin siRNA was tested using ANOVA with a Dunnett’s post test (see also **Table S4**)  Effect of ORG34517 on IL-1β-induced gene expression and effect of lamin siRNA on dexamethasone-dependent repression of inflammatory mRNA expression. A. Effect of ORG34517 on inflammatory gene expression. A549 cells were either not stimulated or incubated with ORG34517 for 30 min prior to stimulation with IL-1β (1 ng/ml) for 6 h. RNA was extracted and real-time PCR analysis carried out for the indicated mRNAs. Data (n = 4–6) are expressed as percentage of IL-1β-treated samples. Statistical analysis was performed by paired t-test: *, P<0.05. B. Effect of lamin (control siRNA) on repression of inflammatory mRNA expression by dexamethasone. A549 cells were incubated with lamin siRNA for 24 h prior to stimulation with IL-1β (1 ng/ml) for 6 h in the absence or presence of dexamethasone (Dex) (1 or 0.1 µM). Data (n = 5) are expressed as percentage of IL-1β. Significance, relative to IL-1β+Dex was tested using ANOVA with a Dunnett’s post-test (see Figure 3D for other half of this analysis: IL-1β+Dex+lamin siRNA vs IL-1β+Dex+GR siRNA). ***, P<0.001.(DOCX)  Click here for additional data file
Genes (32): TFF1, PI3, MX1, CXCL1, IFIT1, IRF1, PTGS2, IL1B, NFKBIZ, HELZ2, CXCL8, CSF2, CCL20, BCL2A1, ICAM1, CXCL2, APOL6, NFKB2, LAMB3, ISG20, EFNA1, CFB, IL6, TNF, CCL2, NIBAN1, UBD, OLR1, CXCL3, CMPK2, CCL5, G0S2

Column: pone.0053936.s008.docx-0-Gene
Caption: potency of dexamethasone-mediated repression amongst genes was observed, thus confirming this observation (Figure 2D, **Table S3**)  Effect of dexamethasone on inflammatory mRNA expression. The effect of dexamethasone (Dex) (1 µM) is shown on the induction of inflammatory mRNAs by IL-1β (1 ng/ml) at 6 h. The effect of dexamethasone is expressed as percentage of IL-1β treated. Data are derived from Figure 2A (Effect of Dex) and Figure S3 (EC50). There is no EC50 value available (n/a) for mRNAs that were not significantly repressed by dexamethasone.(DOCX)  Click here for additional data file
Genes (37): SOD2, ICAM1, TNF, LAMB3, MX1, APOL6, CCL5, CSF3, CSF2, CCL2, TFF1, CMPK2, IL1B, NFKBIZ, HELZ2, CCL20, TNFAIP3, IFIT1, CXCL2, OLR1, CXCL8, IRF1, PI3, BCL2A1, NIBAN1, ISG20, CFB, CXCL3, CXCL1, UBD, IL32, BIRC3, PTGS2, EFNA1, IL6, NFKB2, G0S2
